Paper: PMC8594068
Gene lists read by software from the paper's tables and supplementary files (Rummagene). Names were converted to human gene symbols, whatever the organism studied; row order is not kept.

Column: 12915_2021_1170_MOESM1_ESM.xlsx-Supp_Table_S4-Unnamed_7; 12915_2021_1170_MOESM1_ESM.xlsx-Supp_Table_S5-Unnamed_1
Caption: from various sources. First, we combined available information from the “Hereditary Hearing Loss Homepage” [**1**]  Additional file 1: Supp. Tables S1 to S10. Table S1. Initial screening of hearing loss genes (n = 420) for signatures of coding positive selection in the mammalian basal branch. Table S2. Extensive analysis of 58 candidate positively selected hearing loss genes obtained from initial screening. Table S3. Screening of coding positive selection in the human branch, using a background of primate species for our hearing loss database (n = 420). Table S4. Screening of non-coding acceleration in the mammalian and human branches. Table S5. Functional evidence of regulatory activity in non-coding accelerated elements in the mammalian and human branches. Table S6. Effect of variation in positively selected sites using human protein as reference. Table S7. Gene ontology analyses for mammal coding positive selected genes against the hearing loss database. Table S8. Gene ontology analyses for different sets of genes: non-coding elements in mammals (ncTSARs) vs. coding positive selection in mammals. Table S9. Information for candidate regulatory regions in hearing loss genes tested in enhancer assays in transgenic zebrafish. Table S10. Summary of distinct approaches performed to test the relative contribution of coding and non-coding elements for each hearing loss gene
Genes (33): ACVR1, ADAMTS9, AFF3, AHRR, ANKRD11, CASZ1, CDH23, CDK14, CILK1, DIAPH3, ELMO1, EPHA5, EXOC4, EYA4, FMNL3, GATA2, JAZF1, KITLG, LAMA4, MIPOL1, NR6A1, PTPRR, RASAL2, ROR1, RORA, SMOC1, TBCK, TEAD1, TNC, TOX, TSPEAR, VTI1A, ZHX3

Column: 12915_2021_1170_MOESM1_ESM.xlsx-Sheet8_no_usar_esto-Gene_name
Genes (49): ACVR1, ADIPOQ, ASPM, BAHD1, CDH23, CIB2, CMTM6, COQ4, CSPG4, CYB5R2, DCTN1, DIAPH3, DLG5, ELMO3, FBXO41, FGFR4, FOSB, FUS, GAS2L1, GGA1, HIP1R, KCNQ4, KLHL18, LOXHD1, MARVELD2, MKRN2, MOGS, MYO15A, MYO1A, MYO7A, NISCH, OTOA, PCDH15, PLCB2, POU4F3, RASAL2, RASD1, RDX, SCN4A, SEMA3F, SERINC3, SGSH, SLC26A5, TJP2, TMC1, TRIOBP, WHRN, ZCCHC14, ZNF142
